Paper: PMC9505486
Gene lists read by software from the paper's tables and supplementary files (Rummagene). Names were converted to human gene symbols, whatever the organism studied; row order is not kept.

Column: metabolites-12-00870.nxml--Isoform
Caption: > SULT2A1 (5.07 μL/min/mg) > SULT1A2 (4.75 μL/min/mg) > SULT1A3 (0.03 μL/min/mg) (Figure 5, **Table 3**)  Summarized enzyme kinetic parameters of seven human recombinant SULT isoforms with magnolol as the substrate. SI stands for the substrate inhibition model. Data represents the mean ± standard deviation derived from three determinationsSULT1A1*1SULT1A1*2SULT1A2SULT1A3SULT1B1SULT1E1SULT2A1
Genes (5): SULT1E1 SULT1A3 SULT2A1 SULT1A2 SULT1B1
